Paper: PMC6661961
Source: Rummagene, which extracts columns of genes from supplementary tables. Genes are given as human symbols even where the study used another organism, and not in the table's order.

Column: jslrt-59-48.nxml--Unnamed_0
Caption: necrosis are common in LBCL-type MTX-LPD.10-13 Immunohistochemical findings of LBCL-type MTX-LPD are summarized in **Table 2**  Immnunohistochemical features of MTX-related DLBCLCD20CD30CD15PAX5CD79aCD10BCL6IRF4/MUM1GCB vs. non-GCB/ABC type
Genes (5): TNFRSF8, PAX5, FUT4, MME, BCL6
